Gene lists read by software from the paper's tables and supplementary files (Rummagene). Names were converted to human gene symbols, whatever the organism studied; row order is not kept.

Genes (22): FOXF2, FOXG1, FOXP1, FOXK2, FOXO4, FOXO3, FOXB2, FOXE1, FOXS1, FOXN3, FOXK1, FOXR2, FOXC1, FOXQ1, FOXH1, FOXC2, FOXO1, FOXL1, FOXJ1, FOXP3, FOXF1, FOXM1
Column: cancers-13-03446.nxml--FOX
Caption: factors have been assigned a role in the Wnt pathway, primarily in cancer cells (**Table 1**)  Overview of FOX transcription factors linked to both cancer biology and Wnt signalingWnt pathway activatorsFOXB2FOXC1FOXC2FOXE1FOXG1FOXH1FOXJ1FOXK1FOXK2FOXM1FOXP1FOXP3FOXQ1FOXR2Wnt pathway inhibitorsFOXF1FOXF2FOXL1FOXN3FOXO1FOXO3FOXO4FOXS1

Paper: PMC8307807
